Paper: PMC3684853
Gene lists read by software from the paper's tables and supplementary files (Rummagene). Names were converted to human gene symbols, whatever the organism studied; row order is not kept.

Column: supp_mst063_supplementary_table_S5.xls-Sheet1-Gene
Caption: Supplementary Data
Genes (128): MKNK2, SCN4B, FRMPD4, FRMD4A, ABCC10, PEBP4, SLC25A21, NRG1, DHCR7, RBM7, PAMR1, SLC12A9, NADSYN1, SLC48A1, LAMA2, MTA3, ERC2, PPARGC1B, MRNIP, ATF7IP, ABLIM1, ZMIZ1, HABP2, VASH2, TBATA, PDCD4, CNTNAP2, ITGB6, ETV1, LHFPL6, LRPAP1, TNIK, DCC, IRAG1, TEP1, EYA2, EPHB4, NTNG1, ZBTB11, GRIA3, BOK, IL1RAPL1, PPP1R3A, LURAP1L, KLHL29, TBX15, BMP7, ADGRG2, KCNJ10, SERPINB10, HNRNPD, MCM7, PDZD4, KHDRBS2, TSC22D2, DAO, COL6A5, NRXN3, PER1, ZAN, SKI, PCYT1B, CHLSN, NETO1, PCDH7, HERC2, LONP2, TNIP3, SKIC8, KLK3, TBL1XR1, SPRED2, CR1, RBM19, YES1, ALG6, SLC22A7, TET1, NCAM1, KCNMA1, CHL1, LSAMP, TNFRSF21, TSPAN13, WAPL, ARHGAP4, IQGAP2, CYBB, SORCS2, IGSF10, KLF12, CNKSR3, WWC1, HBEGF, RBFOX1, TGFBR2, EGFR, CACNA2D3, MRTFA, SLIT3, ZNF324B, NXPE3, SBF2, MRPS21, NFIB, SHISA6, ASIC2, CLIC5, DSCAM, RPS6KA2, JARID2, PALM2AKAP2, C1QTNF7, LRFN2, OSBPL10, PID1, MCCC1, NOL12, POLD3, POLA1, LAMP3, CYFIP1, FRMD4B, MED12L, ATP2B4, MPDZ, GALNT18, DNTT

Column: mst063.nxml--Ref_SNP_ID
Genes (11): MAP2K5, DHCR7, CTSH, MANBA, MEIS1, CR1, HLA-DRA, SLC45A2, PLA2R1, ICOSLG, KLK3

Column: mst063.pdf-5-Unnamed_2
Genes (15): CR1, MAP2K5, ADRA2A, CTSH, MANBA, SLC45A2, BOK, DHCR7, ZMIZ1, ICOSLG, HLA-DRA, KLK3, PPARGC1A, PLA2R1, MEIS1
